Paper: PMC9856382
Source: Rummagene, which extracts columns of genes from supplementary tables. Genes are given as human symbols even where the study used another organism, and not in the table's order.

Column: brainsci-13-00126.nxml--Gene
Caption: groups’ fold-change differences compared with the control group. The qPCR primers are listed in **Table 1**  Primer sequences used for quantitative PCRIL-6IL-4IL-10TNF-αTREM2iNOSCD86CD206CD16ARG-1IFN-βGAPDHβ-Actin
Genes (7): CD86, GAPDH, IL10, IL4, IL6, MRC1, TREM2
